Paper: PMC12163607
Gene lists read by software from the paper's tables and supplementary files (Rummagene). Names were converted to human gene symbols, whatever the organism studied; row order is not kept.

Column: ijmsv22p2816.nxml-Table_2-Gene
Genes (24): ACADL, CD74, CMTM7, CTSC, CXCR4, EGR2, FAP, FOS, FOSB, GBP5, IRF8, LCP1, MARCKS, MFAP5, MX2, NUP210, NXPH3, PLCG2, RASSF2, STAT1, TIMP3, TMEM71, UCP2, VCAM1
